Source: Rummagene, which extracts columns of genes from supplementary tables. Genes are given as human symbols even where the study used another organism, and not in the table's order.

Genes (20): ICAM1 FLT3 ABCG2 KDR CD44 MCAM CD33 IL3RA NGFR KIT L1CAM CSF3R ABCB1 CSF1R PDCD1 ALCAM CD34 CSF2RA PROM1 CD63
Column: pone.0084417.s004.docx-1-PE
Caption: written informed consent before surgery. The patients' characteristics are shown in Table S1a in **File S1**  Table S1 a–f. Table S1a. Patients' characteristics. Abbreviations: m, male; f, female; NA, information not available; LN, lymph node(s); wt, wild type (of tested region). Table S1b. Combinations of monoclonal antibodies (mAb) applied in four-colour flow cytometry experiments using patient-derived melanoma cells. Abbreviations: FITC, fluorescein isothiocyanate; PE, phycoerythrin; PerCP, peridinin chlorophyll protein; APC, allophycocyanin; EPO-R, erythropoietin receptor; EGF-R, epidermal growth factor receptor; HGF-R, hepatocyte growth factor receptor; IGF-I-R, insulin-like growth factor I receptor; PD-1, programmed death-1; NGF-R, nerve growth factor receptor; HLA, human leukocyte antigens; PECAM-1, platelet/endothelial cell adhesion molecule-1; Siglec-3, sialic acid binding immunoglobulin-like lectin-3; HPCA-1, human progenitor cell antigen-1; LCA, leukocyte common antigen; ICAM-1, intercellular adhesion molecule-1; LAMP-3, lysosomal-associated membrane protein 3; CEACAM-1, carcinoembryonic antigen-related cell adhesion molecule 1; G-CSF-R, granulocyte colony-stimulating factor receptor; CSF-1-R, colony stimulating factor 1 receptor; GM-CSF-R, granulocyte macrophage colony-stimulating factor receptor; SCF, stem cell factor; IL-3Rα, Interleukin 3 receptor, alpha subunit; FLT-3, FMS-like tyrosine kinase 3; Mel-CAM (MCAM), melanoma cell adhesion molecule; ALCAM, activated leukocyte cell adhesion molecule; L1 Antigen/NCAM-1, leukocyte cell adhesion antigen-1/neural cell adhesion molecule-1); MDR-1, multidrug resistance protein-1; VEGF-R2/KDR, vascular endothelial growth factor receptor-2/kinase insert domain receptor; ABCG2, ATP-binding cassette (ABC) transporter subfamily G member 2. Table S1c. Sequences of real-time PCR primers for detection of cytokine receptors- and target genes as well as housekeeping genes. Abbreviations: IGF-I-R, insulin-like growth factor I receptor; EPO-R, erythropoietin receptor; G-CSF-R, granulocyte colony-stimulating factor receptor; ABCG-2, ATP-binding cassette sub-family G member 2; LAMP-3, lysosomal-associated membrane protein 3; VEGF-R, vascular endothelial growth factor receptor; FLT-3, FMS-like tyrosine kinase 3; EEF1A, eukaryotic translation elongation factor 1α1, ACTB, actin beta, RPLP0, ribosomal protein LP0. Table S1d. Expression of cytokine and growth factor receptors in melanoma cell lines, on primary melanoma cells obtained from melanoma patients (melanoma cells cultured in vitro, freshly isolated from patients or xenotransplant-derived) and normal skin melanocytes. Abbreviations: VEGF-R2, vascular endothelial growth factor receptor-2; EPO-R, erythropoietin receptor; IGF-I-R, insulin-like growth factor I receptor; G-CSF-R, granulocyte colony-stimulating factor receptor; GM-CSF-R, granulocyte/macrophage colony-stimulating factor receptor; M-CSF-R, macrophage colony-stimulating factor receptor; SCF, ste [...]

Paper: PMC3906015
